Paper: PMC6962354
Source: Rummagene, which extracts columns of genes from supplementary tables. Genes are given as human symbols even where the study used another organism, and not in the table's order.

Column: Table_6.xlsx-Exons_Overlap-Unnamed_7
Caption: Click here for additional data file
Genes (5): FOXO6 GBP3 MICOS10 PER3 PTP4A2

Column: Table_6.xlsx-Exons_Assem-GENE
Caption: Click here for additional data file
Genes (47): ACAP3 ACTRT2 ADGRB2 ARHGEF16 ATF3 ATP6V0B C1QTNF12 C1orf21 CFAP74 CNN3 CR2 CSRP1 DUSP10 FAM110D FH GLIS1 HIVEP3 HPCA IGFN1 KAZN KCNQ4 LRRC40 MEX3A MIER1 MRPL55 PEA15 PHGDH PRAMEF15 PRAMEF33 PRAMEF5 PRAMEF8 PRG4 RALGPS2 RER1 RNF223 RPE65 SCNN1D SPATA6 SSBP3 TADA1 TCHH TMEM167B TMEM278 TPR TTC22 UBE4B UBR4

Column: Table_6.xlsx-Introns_Overlap-GENE
Caption: Click here for additional data file
Genes (124): ACBD6 AHCTF1 ALDH9A1 ALG14 AMY2A ATAD3A ATAD3B AXDND1 BCAR3 BSND C8A CACHD1 CAPZB CATSPERE CD58 CDA CDC42BPA CFAP141 CFAP74 CIMAP2 CIROZ CLCNKB CLIC4 CNST COL24A1 CSMD2 DISC1 DNAH14 DNTTIP2 DOCK7 DSTYK EGLN1 EIF2B3 ENAH EPB41 EPHB2 ERO1B F5 FGGY FMN2 FOXJ3 FOXO6 FPGT-TNNI3K FYB2 GBP3 GLIS1 GPATCH2 GREM2 HORMAD1 HSD17B7 IARS2 IL19 IQGAP3 ITGB3BP KCNT2 KDM5B KIF14 KIF26B KIFAP3 KIRREL1 KLHL27 LEPR LHX9 MAGI3 MAN1C1 MARK1 MASP2 MAST2 METTL25B MICOS10-NBL1 MTARC2 NBL1 NBPF3 NEGR1 NIBAN1 NOS1AP NT5C1A PAPPA2 PATJ PCP4L1 PDE4B PPP2R5A PRDM16 PRSS38 PTGFR PUM1 RAB7B RAP1A RC3H1 RERE RGS13 RGS7 RGSL1 RHCE RYR2 SDC3 SF3A3 SGIP1 SLC1A7 SLC25A24 SLC2A5 SLC35E2B SLC44A5 SMCP SMYD3 SPATA17 SPATA21 ST6GALNAC3 SZT2 TAF13 TARBP1 TDRD5 THRAP3 TLCD4-RWDD3 TLR5 TMCO1 TNNI3K TRIM67 TSLIG1 USH2A VANGL1 ZBTB8A ZCCHC17 ZNF644

Column: Table_6.xlsx-Introns_Assem-GENE
Caption: Click here for additional data file
Genes (283): ACAP3 ACBD6 ACOT7 ACTN2 ADGRB2 ADGRL2 ADGRL4 AGBL4 AHCYL1 AJAP1 AK4 AK5 AKT3 AMPD1 ANP32E ARHGEF10L ARHGEF11 ARHGEF16 ARMH1 ARNT ATAD3B ATF3 ATG4C ATP2B4 ATP6V0B ATP6V1G3 AXDND1 BLZF1 BROX BTF3L4 C1QTNF12 C1orf141 C1orf146 C1orf159 C1orf21 C1orf52 C4BPA CACHD1 CACNA1E CAMTA1 CAP1 CAPZA1 CAPZB CASQ2 CASZ1 CATSPERE CCDC163 CCDC181 CCDC30 CCT3 CD48 CDK11A CENPL CEP350 CEP85 CERS2 CFAP45 CFAP74 CFHR4 CLSTN1 CNR2 CNST COL24A1 COL8A2 COLGALT2 COP1 COQ8A CR1 CR1L CR2 CRB1 CROCC CRTC2 DAB1 DAP3 DCST2 DFFB DISC1 DISP3 DLGAP3 DNAI4 DNAJC6 DNM3 DOCK7 DUSP10 EDEM3 EFCAB7 EIF2B3 ELAPOR1 EPHA8 EPRS1 ERICH3 ESPN ESRRG F11R FAF1 FAM163A FAM78B FBXO28 FBXO42 FH FHAD1 FMN2 FPGT-TNNI3K FUBP1 GATAD2B GLIS1 GNG4 GON4L GPA33 GPR137B HHAT HIVEP3 HMCN1 HS2ST1 IBA57 IFFO2 IFT25 IGSF21 IL12RB2 IL23R INAVA INTS7 JAK1 KANK4 KAZN KCNAB2 KCNH1 KCNN3 KCNT2 KIAA1614 KIF26B KLHL17 KLHL27 KPNA6 LAMC2 LCK LEMD1 LEPR LGR6 LIX1L LMOD1 LRRC40 LRRC7 LRRIQ3 LUZP1 MACF1 MAGI3 MAN1C1 MEGF6 MIER1 MIGA1 MMEL1 MORN1 MROH9 MRPL55 MSH4 MTF1 NCMAP NDUFS2 NEGR1 NEK7 NFIA NIBAN1 NID1 NIPAL3 NKAIN1 NME7 NOS1AP NPHP4 NRDC NUCKS1 OAZ3 OMA1 PABPC4 PALMD PANK4 PARP1 PATJ PDE4B PDZK1IP1 PEA15 PERM1 PGBD5 PGM1 PHGDH PIP5K1A PLA2G2F PLA2G4A PLEKHM2 PLXNA2 POGZ PRAMEF15 PRAMEF33 PRAMEF5 PRAMEF8 PRDM16 PRG4 PRKCZ PRUNE1 PTBP2 PTGER3 PTPRF PUM1 RAB3B RABGAP1L RALGPS2 RAP1A RASSF5 RAVER2 RER1 RERE RGL1 RGSL1 RNF2 RNF220 RNF223 RNPC3 ROR1 RORC RYR2 SAMD11 SCMH1 SCNN1D SDCCAG8 SERINC2 SGIP1 SKI SLC1A7 SLC26A9 SLC35F3 SLC44A5 SLC45A1 SLC9A1 SMG7 SMYD3 SNIP1 SOAT1 SPATA17 SRGAP2 ST3GAL3 ST6GALNAC5 STX6 SUCO SWT1 SYT14 SYT2 TADA1 TBCE TCEA3 TDRD5 TFAP2E TGFBR3 THEMIS2 TMCO4 TMEM278 TNFRSF8 TNNI3K TNR TRABD2B TRNAU1AP TSPAN1 TTC13 TTC22 TTC34 TTC39A TYW3 UBE4B UBR4 UCK2 USH2A USP48 VAV3 VPS45 WDR64 WLS WRAP73 XPR1 ZBTB8A ZFYVE9 ZMYM1 ZMYM4 ZYG11B

Column: Table_6.xlsx-Introns_Sniff-GENE
Caption: Click here for additional data file
Genes (170): ACOT11 ADCY10 ADGRL2 AGBL4 AHCTF1 AJAP1 AK5 ANP32E ARID4B ATP1B1 BCAR3 BRDT C1orf87 CA6 CAMSAP2 CAMTA1 CAP1 CAPN8 CAPZA1 CAPZB CATSPERE CCDC30 CCT3 CD247 CDC42 CDC42BPA CELA2A CEP104 CFAP74 CFHR3 CHRM3 CHTOP CLSTN1 CNST COL24A1 COP1 COQ8A CR1 CRB1 DBT DIPK1A DISP1 DYRK3 EGLN1 ELAPOR1 EPB41 EPHA10 EPHA8 EPHX1 ESRRG EVI5 EXO1 EYA3 F13B F5 FAF1 FAM78B FGGY FHAD1 FLVCR1 FMN2 FMO3 FPGT-TNNI3K FYB2 GLIS1 GNG4 GPA33 GPBP1L1 GPHRA GPHRB GPR137B GSTM2 HEATR1 HFM1 HHAT HIVEP3 HMCN1 HS2ST1 HSD3B2 HYDIN IARS2 IFI16 IFI6 IGSF21 IL12RB2 INAVA KANK4 KAZN KCNK1 KCNN3 KMO LDLRAD2 LMOD1 LRRC53 LRRC8C LURAP1 MACF1 MACO1 MAGI3 MIER1 MKNK1 NBPF11 NBPF12 NBPF20 NBPF4 NBPF8 NBPF9 NEGR1 NMNAT1 NR5A2 NTNG1 PADI4 PAX7 PCNX2 PEX14 PGBD5 PKP1 PLA2G2C PLD5 PLEKHA6 POU2F1 PPP1R12B PRDM16 PRKCZ PRRC2C PTPN14 RABGAP1L RAP1GAP RASAL2 RCC2 RER1 RERE RGS7 RHOC RPS6KC1 RYR2 SCMH1 SELENON SLC16A4 SLC1A7 SLC35A3 SLC35F3 SMYD3 SOAT1 SPATA6 SPTA1 SRGAP2C SRRM1 SUSD4 SYT14 TDRKH TGFBR3 TINAGL1 TMEM69 TMIGD3 TNN TNNI3K TNR TOR1AIP1 TTC34 UBE2U USH2A WDR64 WLS WRAP73 XPR1 YARS1 ZBTB41 ZYG11A ZYG11B

Column: Table_7.xlsx-Assem_denovo_Exons-Unnamed_6
Caption: Click here for additional data file
Genes (35): ADGRB2 ARHGEF16 ATF3 ATP6V0B C1orf21 CNN3 CR2 CSRP1 DUSP10 FH FOXO6 GLIS1 HIVEP3 HPCA IGFN1 KAZN KCNQ4 LRRC40 MEX3A MRPL55 PEA15 PHGDH PRG4 RALGPS2 RER1 RPE65 SSBP3 TADA1 TCHH TMEM167B TMEM278 TPR TTC22 UBE4B UBR4

Column: Table_7.xlsx-Assem_denovo_Introns-GENE
Caption: Click here for additional data file
Genes (228): ACBD6 ACOT7 ACTN2 ADGRB2 ADGRL2 AGBL4 AHCYL1 AJAP1 AK4 AK5 AKT3 ANP32E ARHGEF16 ARNT ATF3 ATG4C ATP2B4 ATP6V0B AXDND1 BLZF1 BROX BTF3L4 C1orf141 C1orf146 C1orf21 C1orf52 C8A CACHD1 CACNA1E CAMTA1 CAPZA1 CAPZB CASZ1 CATSPERE CCDC181 CCDC30 CCT3 CD48 CENPL CEP350 CEP85 CERS2 CFAP141 CFAP45 CFAP74 CLSTN1 CNR2 COL24A1 COL8A2 COLGALT2 COP1 COQ8A CR1 CR2 CRTC2 DAB1 DAP3 DISC1 DLGAP3 DNAJC6 DNM3 DOCK7 DUSP10 EDEM3 EFCAB7 EGLN1 EIF2B3 ELAPOR1 EPB41 EPRS1 ERICH3 ESPN ESRRG F11R FAF1 FAM163A FAM78B FBXO28 FBXO42 FH FHAD1 FOXO6 FPGT-TNNI3K FUBP1 GATAD2B GLIS1 GPR137B HHAT HIVEP3 HMCN1 HS2ST1 IBA57 IFFO2 IFT25 IL12RB2 IL23R JAK1 KANK4 KAZN KCNH1 KCNN3 KCNT2 KIAA1614 KIF14 KIF26B KIFAP3 KLHL17 KPNA6 LAMC2 LEMD1 LEPR LIX1L LMOD1 LRRC40 LRRC7 LUZP1 MACF1 MAGI3 MAN1C1 MARK1 MEGF6 MIER1 MIGA1 MMEL1 MORN1 MROH9 MRPL55 MTF1 NCMAP NDUFS2 NEGR1 NFIA NIBAN1 NKAIN1 NOS1AP NPHP4 NUCKS1 OAZ3 OMA1 PABPC4 PARP1 PATJ PDE4B PEA15 PGBD5 PGM1 PHGDH PIP5K1A PLA2G2F PLA2G4A PLXNA2 PRDM16 PRG4 PRKCZ PRUNE1 PTBP2 PTGER3 RAB3B RABGAP1L RALGPS2 RAP1A RASSF5 RAVER2 RER1 RGL1 RGSL1 RHCE RNF2 RNF220 RNPC3 ROR1 RORC RYR2 SCMH1 SDCCAG8 SF3A3 SGIP1 SKI SLC26A9 SLC35F3 SLC44A5 SLC45A1 SMG7 SMYD3 SNIP1 SOAT1 SPATA17 SPATA21 SRGAP2 ST3GAL3 ST6GALNAC5 STX6 SWT1 SYT14 TADA1 TBCE TDRD5 TFAP2E TGFBR3 TLR5 TMCO4 TMEM278 TNFRSF8 TNNI3K TNR TRABD2B TRNAU1AP TSLIG1 TSPAN1 TTC13 TTC22 TTC34 TTC39A TYW3 UBE4B UBR4 USH2A USP48 VPS45 WLS XPR1 ZBTB8A ZCCHC17 ZFYVE9 ZMYM1 ZMYM4 ZNF644 ZYG11B

Column: Table_7.xlsx-Sniff_denovo_Exons-GENE
Caption: Click here for additional data file
Genes (6): DBT DNTTIP2 NBPF1 PFKFB2 RPTN TOR1AIP1

Column: Table_7.xlsx-Sniff_denovo_Introns-GENE
Caption: Click here for additional data file
Genes (118): ACOT11 ADCY10 ADGRL2 AGBL4 AHCTF1 AJAP1 ANP32E ATP1B1 BRDT C1orf87 C8A CA6 CAMTA1 CAP1 CAPN8 CAPZA1 CAPZB CATSPERE CCDC30 CD247 CDC42 CDC42BPA CELA2A CFAP141 CFAP74 CHRM3 CHTOP COL24A1 COP1 CR1 CSMD2 DBT DIPK1A DNTTIP2 EGLN1 EIF2B3 ELAPOR1 EPHA10 EPHB2 ESRRG EXO1 EYA3 F5 FGGY FMN2 FMO3 FPGT-TNNI3K FYB2 GLIS1 GNG4 GPHRA HFM1 HIVEP3 HMCN1 HS2ST1 IFI16 IFI6 IGSF21 IL12RB2 KAZN KCNK1 KCNT2 KDM5B KMO LMOD1 LRRC53 MACF1 MACO1 MIER1 MKNK1 NBPF11 NBPF12 NBPF9 NEGR1 NR5A2 NT5C1A NTNG1 PCNX2 PGBD5 PKP1 PLD5 POU2F1 PPP1R12B PRKCZ PRRC2C PTPN14 RABGAP1L RAP1GAP RASAL2 RER1 RERE RGS7 RHOC RYR2 SELENON SLC16A4 SLC1A7 SLC35A3 SLC35F3 SMYD3 SOAT1 SRRM1 SUSD4 TDRKH TGFBR3 TINAGL1 TLR5 TMEM69 TNNI3K TNR TOR1AIP1 TSLIG1 USH2A XPR1 YARS1 ZNF644 ZYG11A ZYG11B
